Source: Rummagene, which extracts columns of genes from supplementary tables. Genes are given as human symbols even where the study used another organism, and not in the table's order.

Genes (974): ABAT, ABCB1, ABCC1, ABCC2, ABCC9, ABCG2, ABL1, ACE, ACHE, ACLY, ACP1, ACSM1, ACSM2B, ACVRL1, ACYP1, ACYP2, ADA, ADAM17, ADAMTS3, ADAMTS4, ADAMTS5, ADCY1, ADCY10, ADCY5, ADH1A, ADH1B, ADH1C, ADH5, ADK, ADORA1, ADORA2A, ADORA2B, ADORA3, ADRA1A, ADRA1B, ADRA1D, ADRA2A, ADRA2B, ADRA2C, ADRB1, ADRB2, ADRB3, AGT, AGTR1, AGTR2, AHR, AKR1A1, AKR1B1, AKR1B10, AKR1C1, AKR1C2, AKR1C3, AKR1C4, AKT1, ALB, ALDH1A1, ALDH1A3, ALDH2, ALDH3A1, ALDH3A2, ALDH3B2, ALDH5A1, ALK, ALOX12, ALOX15, ALOX15B, ALOX5, ALPG, ALPL, AMPD2, AMPD3, AMY1A, ANPEP, AOC3, AOX1, APEX1, APH1A, APH1B, APOBEC3F, APOBEC3G, APP, AR, ARG1, ARNT, ASIC3, ASNS, ASS1, ATAD5, ATIC, ATP12A, ATP1A1, ATP5F1A, ATP5F1B, ATP5F1C, ATXN2, AURKA, AURKB, AVPR1A, AVPR1B, AVPR2, AXIN1, AXIN2, AXL, BACE1, BAZ2B, BCHE, BCL2, BCL2L1, BDKRB2, BLM, BMP1, BRAF, BRCA1, BRD4, BRS3, BTK, CA1, CA12, CA13, CA14, CA2, CA3, CA4, CA5A, CA5B, CA6, CA7, CA9, CACNA1B, CACNA2D1, CALCR, CALM1, CAMK2B, CAMKK2, CAPN1, CAPN2, CASP1, CASP2, CASP3, CASP6, CASP7, CASP8, CASP9, CASR, CAT, CBR1, CBR3, CBX1, CCKAR, CCKBR, CCL16, CCL2, CCL25, CCN2, CCNA1, CCNA2, CCNB1, CCNB2, CCNB3, CCNC, CCND1, CCNE1, CCNE2, CCNH, CCNT1, CCR1, CCR2, CCR3, CCR4, CCR5, CD22, CD38, CDC25A, CDC25B, CDC25C, CDC7, CDH1, CDK1, CDK2, CDK3, CDK4, CDK5, CDK5R1, CDK6, CDK7, CDK8, CDK9, CENPE, CES1, CES2, CES5A, CETP, CFD, CFTR, CHEK1, CHIA, CHRM1, CHRM2, CHRM3, CHRM4, CHRM5, CHRNA7, CISD1, CLK1, CLK3, CLK4, CMA1, CNR1, CNR2, COMT, CPA1, CPA3, CPB1, CPB2, CPVL, CREBBP, CRHR1, CSF1R, CSF2, CSNK1A1, CSNK1D, CSNK1E, CSNK2A1, CTBP2, CTNNB1, CTRB1, CTRC, CTSA, CTSB, CTSD, CTSG, CTSK, CTSL, CTSS, CTSV, CXCL1, CXCL10, CXCL12, CXCL2, CXCL8, CXCR1, CXCR2, CXCR3, CXCR4, CYCS, CYP11B1, CYP11B2, CYP17A1, CYP19A1, CYP1A1, CYP1A2, CYP1B1, CYP24A1, CYP2A6, CYP2C19, CYP2C8, CYP2C9, CYP2D6, CYP2E1, CYP3A4, CYP51A1, CYSLTR1, DAO, DAPK1, DCTPP1, DDO, DECR1, DHFR, DHODH, DLK1, DNM1, DNMT3B, DOT1L, DPP4, DRD1, DRD2, DRD3, DRD4, DRD5, DUSP3, DYRK1A, DYRK1B, DYRK2, E2F5, ECE1, EDN1, EDNRA, EDNRB, EGFR, EGLN1, EGLN3, EHMT2, EIF2AK1, EIF2AK3, EIF4A1, EIF4H, ELANE, ENGASE, ENPEP, EP300, EPAS1, EPHA5, EPHB3, EPHB4, EPHX1, EPHX2, EPX, ERBB2, ERCC5, ERN1, ERVFRD-1, ESR1, ESR2, ESRRA, ESRRB, EZH2, F10, F11, F2, F2R, F3, F7, F9, FAAH, FABP1, FABP4, FANCF, FASN, FBP1, FDPS, FEN1, FFAR1, FFAR4, FGF1, FGF2, FGFR1, FGR, FLT1, FLT3, FLT4, FN1, FNTA, FNTB, FOLH1, FOLR1, FOLR2, FOS, FOXO1, FTO, FUCA1, FUT7, FYN, GAA, GABRA1, GABRA2, GABRA3, GABRA5, GABRB2, GABRB3, GABRG2, GAK, GALK1, GALR3, GAPDH, GART, GBA1, GCGR, GLA, GLI1, GLI2, GLO1, GLP1R, GLS, GLYAT, GMNN, GNAT3, GNB1, GPER1, GPR35, GPR55, GPT, GRB2, GRK1, GRK2, GRK6, GRM2, GRM4, GRM5, GSK3A, GSK3B, GSR, GSTA1, GSTM2, GSTP1, GUSB, GYS1, HAO2, HCAR2, HCAR3, HCK, HCRTR1, HCRTR2, HDAC1, HDAC10, HDAC11, HDAC2, HDAC3, HDAC4, HDAC5, HDAC6, HDAC7, HDAC8, HDAC9, HIBCH, HIF1A, HIF1AN, HK1, HK2, HMGCR, HMOX1, HPGD, HPGDS, HPSE, HRAS, HRH1, HRH2, HSD11B1, HSD11B2, HSD17B1, HSD17B10, HSD17B14, HSD17B2, HSD17B3, HSF1, HSP90AA1, HSP90AB1, HSPA1A, HSPA4, HSPA5, HSPA8, HSPB1, HTR1A, HTR1D, HTR2A, HTR2B, HTR2C, HTR3A, HTR5A, HTR6, HTR7, HTT, HYAL1, ICAM1, ICMT, IDH1, IDO1, IGF1, IGF1R, IGF2, IGFBP3, IKBKB, IL1A, IL1B, IL2, IL6, IMPDH1, IMPDH2, INSR, INSRR, IRAK4, IRS1, ITGA2B, ITGA4, ITGAL, ITGB1, ITGB2, ITGB3, ITGB7, ITK, JAK1, JAK2, JAK3, JUN, KARS1, KAT2A, KCNA3, KCNA5, KCNE1, KCNH2, KCNK3, KCNMA1, KCNN1, KCNN2, KCNN3, KCNN4, KCNQ1, KDM2A, KDM3A, KDM4A, KDM4C, KDM4D, KDM4E, KDM5B, KDM6B, KDR, KIF11, KIT, KLK1, KLK2, KLK3, KMO, KMT2A, L3MBTL1, LANCL2, LAP3, LARS1, LCK, LCN2, LDHA, LDHB, LGALS1, LGALS3, LGALS4, LGALS7, LGALS8, LGALS9, LGMN, LIMK1, LIPA, LIPE, LMNA, LNPEP, LPAR2, LPAR3, LPO, LRRK2, LTA4H, LTB4R, LYN, LYPLA1, LYPLA2, MAG, MANBA, MAOA, MAOB, MAP2K1, MAP2K2, MAP2K3, MAP2K7, MAP3K1, MAP3K14, MAP3K7, MAP3K8, MAP4K4, MAPK1, MAPK10, MAPK11, MAPK12, MAPK13, MAPK14, MAPK15, MAPK3, MAPK8, MAPK9, MAPKAPK2, MAPKAPK5, MAPT, MB, MBNL1, MC3R, MC4R, MC5R, MCL1, MDM2, MEN1, MERTK, MET, METAP1, METAP2, MGAM, MGLL, MGMT, MIF, MITF, MKNK2, MME, MMP1, MMP10, MMP12, MMP13, MMP14, MMP16, MMP2, MMP3, MMP7, MMP8, MMP9, MPG, MPHOSPH8, MPI, MPO, MTNR1A, MTNR1B, MTOR, MYLK, NADK, NAT1, NCOR2, NCSTN, NDRG2, NDRG4, NEK2, NEK6, NEU2, NEU3, NEU4, NFE2L2, NFKB1, NGFR, NISCH, NLK, NMS, NMUR2, NOD2, NOS1, NOS2, NOS3, NOTUM, NOX4, NPC1L1, NPSR1, NPY1R, NPY2R, NPY5R, NQO1, NQO2, NR1H4, NR3C1, NR3C2, NTRK1, NTRK3, NUAK1, NUDT1, OGA, OPRD1, OPRK1, OPRL1, OPRM1, OXER1, P2RX3, P2RX7, P2RY12, P2RY4, P4HB, PABPC1, PAFAH1B1, PAH, PAM, PARP1, PARP2, PARP3, PARP4, PBK, PCK1, PDCD4, PDE10A, PDE11A, PDE1B, PDE2A, PDE3A, PDE3B, PDE4B, PDE4D, PDE5A, PDE9A, PDGFRA, PDGFRB, PDK1, PDPK1, PER2, PFKFB3, PGF, PGGT1B, PGR, PIK3CA, PIK3CB, PIK3CD, PIK3CG, PIK3R1, PIM1, PIM2, PIM3, PIN1, PKN1, PLA2G1B, PLA2G7, PLAA, PLAT, PLAU, PLEC, PLG, PLK1, PLK4, PMP22, PNP, POLA1, POLB, POLH, POLI, POLK, PON1, PON2, PON3, PPARA, PPARD, PPARG, PPM1B, PPP1CA, PPP1CC, PPP2CA, PPP2R5A, PPP3CA, PPP5C, PRDX5, PREP, PRF1, PRKACA, PRKCA, PRKCB, PRKCD, PRKCE, PRKCG, PRKCH, PRKCQ, PRKDC, PRKX, PRNP, PRSS1, PRSS3, PRUNE1, PSEN1, PSEN2, PSENEN, PSMB2, PSMB5, PTAFR, PTGDR, PTGDR2, PTGER1, PTGER2, PTGER3, PTGER4, PTGES, PTGFR, PTGIR, PTGS1, PTGS2, PTK2, PTPA, PTPN1, PTPN11, PTPN13, PTPN2, PTPN22, PTPN6, PTPN7, PTPRA, PTPRC, PTPRF, PTPRS, PYGL, PYGM, RAB9A, RAB9B, RACGAP1, RAF1, RARA, RARB, RARG, RASGRP3, RECQL, RELA, REN, RET, RGS14, RGS4, RGS6, RGS8, RIDA, RNPEP, ROCK1, ROCK2, RORC, ROS1, RPS6KA1, RPS6KA2, RPS6KA3, RPS6KA4, RPS6KA5, RPS6KB1, RUNX1, RXRA, RXRG, S1PR1, S1PR2, S1PR3, SAE1, SCARB1, SCN10A, SCN9A, SDCBP, SELE, SELL, SELP, SERPINC1, SERPIND1, SERPINE1, SF3B3, SGK1, SHBG, SIGMAR1, SIRT1, SIRT2, SIRT5, SLC10A2, SLC13A5, SLC16A1, SLC19A1, SLC22A11, SLC22A12, SLC22A6, SLC22A8, SLC28A2, SLC28A3, SLC29A1, SLC2A1, SLC2A2, SLC2A4, SLC37A4, SLC46A1, SLC5A1, SLC5A2, SLC5A4, SLC6A2, SLC6A3, SLC6A4, SLC7A5, SLCO1B1, SLCO1B3, SLCO2B1, SMAD2, SMAD3, SMN1, SNCA, SOAT1, SOAT2, SORD, SORT1, SOX10, SOX9, SQLE, SRC, SRD5A1, SRD5A2, SREBF1, SRR, SSTR5, ST6GAL1, STAT1, STAT3, STAT5A, STAT5B, STAT6, STK17B, STK33, STS, SYK, TACR1, TACR2, TAF9, TARS1, TAS2R1, TAS2R13, TAS2R14, TAS2R19, TAS2R20, TAS2R30, TAS2R31, TAS2R38, TAS2R39, TAS2R40, TAS2R41, TAS2R43, TAS2R46, TAS2R50, TBC1D31, TBXA2R, TBXAS1, TDP1, TEK, TERT, TGM2, THRA, THRB, TKT, TLR4, TLR5, TLR9, TMIGD3, TMPRSS11D, TNF, TNFRSF10B, TNFRSF1A, TNKS, TNKS2, TOP1, TOP2A, TOP2B, TP53, TPMT, TPSAB1, TRPA1, TRPC3, TRPC6, TRPM2, TRPM8, TRPV1, TRPV3, TSHR, TSPO, TTR, TUBB1, TUBB3, TYK2, TYMP, TYMS, TYR, TYRO3, UBA2, UGT1A1, UGT1A10, UGT1A3, UGT1A4, UGT1A6, UGT1A7, UGT1A8, UGT1A9, UGT2A1, UGT2B10, UGT2B15, UGT2B4, UGT2B7, UGT3A1, UPP1, USP1, USP2, USP8, VARS1, VCAM1, VCP, VDR, VEGFA, VHL, VIPR1, VRK1, WDR5, WEE1, WNT3A, WRN, XDH, XPO1, YARS1, YWHAG, YWHAZ
Column: mmc2.xlsx-Sheet1-Table_S2_Information_pertaining_to_compound-target_gene_interactions

Genes (167): ABL1, AKT1, APP, AR, ARNT, ASNS, ASS1, AURKA, AURKB, AXIN1, BCL2, BCL2L1, BRAF, BRCA1, CALM1, CAPN1, CASP8, CCNA2, CCNB1, CCND1, CDC25A, CDC25C, CDH1, CDK1, CDK2, CDK3, CDK4, CDK5, CDK7, CDK9, CFTR, CHEK1, CREBBP, CSNK1A1, CSNK1D, CSNK1E, CSNK2A1, CTNNB1, EGFR, EIF4A1, EP300, ERBB2, ESR1, ESR2, EZH2, FASN, FGFR1, FN1, FOS, FOXO1, FYN, GAPDH, GNB1, GRB2, GSK3B, HDAC1, HDAC2, HDAC3, HDAC4, HDAC6, HIF1A, HRAS, HSF1, HSP90AA1, HSP90AB1, HSPA1A, HSPA4, HSPA5, HSPA8, HSPB1, HTT, IGF1R, IKBKB, IMPDH2, INSR, IRS1, ITGA4, ITGB1, JAK1, JAK2, JUN, KIF11, KIT, KMT2A, LARS1, LCK, LDHA, LDHB, LGALS1, LGALS3, LGALS8, LGALS9, LMNA, LRRK2, LYN, MAP2K1, MAP3K1, MAP3K14, MAP3K7, MAPK1, MAPK14, MAPK3, MAPK8, MAPK9, MAPKAPK2, MAPT, MDM2, MET, MIF, MTOR, NCOR2, NCSTN, NFKB1, NR3C1, P4HB, PABPC1, PARP1, PDGFRB, PIK3R1, PIN1, PLK1, PPARD, PPARG, PPM1B, PPP1CA, PPP2CA, PPP5C, PRKACA, PRKCD, PRKDC, PSEN1, PSEN2, PTK2, PTPN1, PTPN11, PTPN6, PTPRC, RAF1, RARA, RELA, RPS6KA1, RXRA, RXRG, SIRT1, SMAD2, SMAD3, SNCA, SRC, STAT1, STAT3, STAT5A, SYK, TGM2, TKT, TNF, TNFRSF1A, TOP1, TOP2A, TP53, VARS1, VCAM1, VCP, VHL, WDR5, XPO1, YWHAG, YWHAZ
Column: mmc4.xlsx-Sheet1-Table_S4_Information_pertaining_to_drug-compound-target-pahway_interactions_for_RDNI

Genes (617): ABAT, ABCB1, ABCC1, ABCC2, ABL1, ACE, ACLY, ACP1, ACSM2B, ADA, ADH5, ADK, ADORA1, ADORA2A, ADORA3, ADRB2, AGT, AGTR1, AHR, AKR1A1, AKR1B1, AKR1C1, AKR1C2, AKR1C3, AKR1C4, AKT1, ALB, ALDH1A1, ALDH2, ALDH3A2, ALDH5A1, ALK, ALOX5, ANPEP, APEX1, APH1A, APH1B, APP, AR, ARG1, ARNT, ASNS, ASS1, ATAD5, ATIC, ATP12A, ATP1A1, ATXN2, AURKA, AURKB, AXIN1, AXIN2, AXL, BACE1, BAZ2B, BCL2, BCL2L1, BDKRB2, BLM, BMP1, BRAF, BRCA1, BRD4, BTK, CA12, CA14, CA9, CACNA2D1, CALCR, CALM1, CAMK2B, CAMKK2, CAPN1, CAPN2, CASP1, CASP2, CASP3, CASP6, CASP7, CASP8, CASP9, CASR, CAT, CBR1, CBR3, CBX1, CCKBR, CCNA1, CCNA2, CCNB1, CCNB2, CCNC, CCND1, CCNE1, CCNE2, CCNH, CCNT1, CCR4, CCR5, CD22, CDC25A, CDC25B, CDC25C, CDC7, CDH1, CDK1, CDK2, CDK3, CDK4, CDK5, CDK5R1, CDK6, CDK7, CDK8, CDK9, CFTR, CHEK1, CHRNA7, CLK1, CLK3, CLK4, COMT, CREBBP, CSF1R, CSNK1A1, CSNK1D, CSNK1E, CSNK2A1, CTBP2, CTNNB1, CTSA, CTSD, CXCL1, CXCL10, CXCL12, CXCL2, CXCL8, CXCR1, CXCR2, CXCR3, CXCR4, CYCS, CYP17A1, CYP1A1, CYP1B1, CYP2C8, CYP2C9, CYP3A4, CYP51A1, DAO, DAPK1, DCTPP1, DECR1, DLK1, DNM1, DNMT3B, DOT1L, DPP4, DRD2, DRD3, DUSP3, DYRK1A, DYRK1B, DYRK2, E2F5, ECE1, EDNRA, EGFR, EGLN1, EGLN3, EHMT2, EIF2AK1, EIF2AK3, EIF4A1, EIF4H, EP300, EPAS1, EPHA5, EPHX1, EPX, ERBB2, ERCC5, ERN1, ESR1, ESR2, ESRRA, ESRRB, EZH2, F11, F2, F2R, F3, F7, F9, FABP1, FANCF, FASN, FBP1, FDPS, FEN1, FGF1, FGF2, FGFR1, FGR, FLT1, FLT3, FLT4, FN1, FNTA, FNTB, FOLR1, FOS, FOXO1, FTO, FYN, GAA, GABRA3, GAK, GAPDH, GART, GBA1, GCGR, GLA, GLI1, GLO1, GLP1R, GLS, GMNN, GNB1, GPR35, GPR55, GPT, GRB2, GRK2, GRK6, GSK3A, GSK3B, GSR, GSTP1, GUSB, GYS1, HCK, HDAC1, HDAC2, HDAC3, HDAC4, HDAC5, HDAC6, HDAC7, HDAC9, HIBCH, HIF1A, HIF1AN, HK1, HK2, HPSE, HRAS, HSD17B10, HSD17B14, HSF1, HSP90AA1, HSP90AB1, HSPA1A, HSPA4, HSPA5, HSPA8, HSPB1, HTT, ICAM1, IDH1, IGF1, IGF1R, IGF2, IGFBP3, IKBKB, IL1B, IL6, IMPDH1, IMPDH2, INSR, INSRR, IRAK4, IRS1, ITGA2B, ITGA4, ITGAL, ITGB1, ITGB2, ITGB3, ITGB7, ITK, JAK1, JAK2, JAK3, JUN, KARS1, KAT2A, KCNA3, KCNA5, KCNE1, KCNH2, KCNK3, KCNMA1, KCNN1, KCNN2, KCNN3, KCNQ1, KDM2A, KDM3A, KDM5B, KDR, KIF11, KIT, KLK3, KMT2A, L3MBTL1, LANCL2, LAP3, LARS1, LCK, LCN2, LDHA, LDHB, LGALS1, LGALS3, LGALS7, LGALS8, LGALS9, LIMK1, LMNA, LNPEP, LRRK2, LTA4H, LTB4R, LYN, LYPLA1, LYPLA2, MAOA, MAP2K1, MAP2K2, MAP2K3, MAP2K7, MAP3K1, MAP3K14, MAP3K7, MAP3K8, MAP4K4, MAPK1, MAPK10, MAPK11, MAPK12, MAPK13, MAPK14, MAPK15, MAPK3, MAPK8, MAPK9, MAPKAPK2, MAPKAPK5, MAPT, MBNL1, MCL1, MDM2, MEN1, MERTK, MET, METAP2, MGMT, MIF, MKNK2, MMP1, MMP10, MMP2, MMP3, MMP9, MPG, MPI, MTNR1A, MTNR1B, MTOR, MYLK, NADK, NAT1, NCOR2, NCSTN, NDRG2, NEK2, NEK6, NFE2L2, NFKB1, NGFR, NISCH, NLK, NOD2, NOS2, NOS3, NOX4, NPY5R, NQO1, NQO2, NR1H4, NR3C1, NR3C2, NTRK1, NTRK3, OGA, P2RX7, P2RY12, P4HB, PABPC1, PAFAH1B1, PARP1, PARP2, PARP3, PARP4, PBK, PCK1, PDCD4, PDE3A, PDE4D, PDE5A, PDE9A, PDGFRA, PDGFRB, PDK1, PDPK1, PER2, PGF, PGGT1B, PGR, PIK3CA, PIK3CB, PIK3CD, PIK3CG, PIK3R1, PIM1, PIM2, PIM3, PIN1, PKN1, PLAA, PLAT, PLAU, PLEC, PLG, PLK1, PNP, POLA1, POLB, POLK, PON2, PPARA, PPARD, PPARG, PPM1B, PPP1CA, PPP1CC, PPP2CA, PPP2R5A, PPP3CA, PPP5C, PRDX5, PREP, PRKACA, PRKCA, PRKCB, PRKCD, PRKCE, PRKCG, PRKCH, PRKCQ, PRKDC, PRKX, PRNP, PRSS1, PRSS3, PRUNE1, PSEN1, PSEN2, PSENEN, PSMB2, PSMB5, PTAFR, PTGER3, PTGER4, PTGFR, PTGIR, PTGS2, PTK2, PTPA, PTPN1, PTPN11, PTPN13, PTPN2, PTPN22, PTPN6, PTPN7, PTPRA, PTPRC, PTPRF, PTPRS, PYGL, PYGM, RAB9A, RACGAP1, RAF1, RARA, RARB, RARG, RASGRP3, RECQL, RELA, REN, RET, RGS14, RGS4, RGS6, ROCK1, ROCK2, ROS1, RPS6KA1, RPS6KA2, RPS6KA3, RPS6KA4, RPS6KA5, RPS6KB1, RUNX1, RXRA, RXRG, SAE1, SCARB1, SDCBP, SERPINC1, SERPIND1, SERPINE1, SF3B3, SGK1, SHBG, SIRT1, SIRT2, SIRT5, SLC29A1, SLC2A1, SLC6A2, SLC6A3, SLC6A4, SLC7A5, SMAD2, SMAD3, SMN1, SNCA, SOAT2, SORD, SORT1, SOX9, SRC, SREBF1, SRR, STAT1, STAT3, STAT5A, STAT5B, STAT6, STK17B, SYK, TAF9, TARS1, TBXA2R, TDP1, TEK, TERT, TGM2, THRA, THRB, TKT, TLR4, TNF, TNFRSF10B, TNFRSF1A, TNKS, TNKS2, TOP1, TOP2A, TOP2B, TP53, TPSAB1, TTR, TUBB1, TUBB3, TYK2, TYMP, TYMS, TYRO3, UBA2, UGT1A10, UGT1A7, UGT2B10, UGT2B4, UGT2B7, USP1, USP2, USP8, VARS1, VCAM1, VCP, VDR, VEGFA, VHL, VRK1, WDR5, WEE1, WNT3A, WRN, XPO1, YARS1, YWHAG, YWHAZ
Column: mmc3.xlsx-Sheet1-Table_S3_Information_pertaining_to_PPI_network

Paper: PMC7825842
